Paper: PMC11809570
Source: Rummagene, which extracts columns of genes from supplementary tables. Genes are given as human symbols even where the study used another organism, and not in the table's order.

Column: WO-28-55555.nxml-Table_1-Group_of_genes
Genes (20): TGFB1 PDGFA MMP9 COL1A1 HDGF COL28A1 TNFSF11 EGF CCL2 IL6 S100A4 PDGFRA MMP14 FGFBP1 COL3A1 CCL5 IL1B FAP AGRN PDGFB

Column: WO-28-55555-s001.pdf-0-Gene_symbol
Genes (38): CCL2 S100A4 FGF1 ADAM12 FAP FGF5 MMP9 TNFSF11 IL1B PDGFB HSPG2 COL28A1 MCAM FGF3 FGF11 FGF4 IL6 FGFBP1 PDGFA TGFB1 FGF10 AGRN COL3A1 FGF9 CCL5 COL1A1 CXCL12 PDGFRA FGF6 FGF7 SRGN MMP14 FGF2 FGF14 EGF FGF8 HDGF FN1
